Paper: PMC12404184
Gene lists read by software from the paper's tables and supplementary files (Rummagene). Names were converted to human gene symbols, whatever the organism studied; row order is not kept.

Column: v1.xml-Table_2-Variable; v1.xml-Table_3-Unnamed_0; v1.xml-Table_4-Unnamed_0
Genes (6): LATS2 SETD2 NF2 TP53 CDKN2A BAP1
